Paper: PMC3351561
Source: Rummagene, which extracts columns of genes from supplementary tables. Genes are given as human symbols even where the study used another organism, and not in the table's order.

Column: v1.xml-Table_1-Genesymbol
Genes (6): NUPR1 SEMA3C SOSTDC1 EEF1B2 TFAP2A HERC3
